Paper: PMC10974602
Source: Rummagene, which extracts columns of genes from supplementary tables. Genes are given as human symbols even where the study used another organism, and not in the table's order.

Column: nutrients-16-00860.nxml-Table_2-Gene
Genes (6): DNMT1, DNMT3A, DNMT3B, HDAC5, HDAC6, HPRT1
